Gene lists read by software from the paper's tables and supplementary files (Rummagene). Names were converted to human gene symbols, whatever the organism studied; row order is not kept.

Genes (191): AACS, ABCB9, ABLIM3, ACE, ADA, AGPAT4, ALKAL2, AP4M1, APOC4, ARHGAP45, ASB14, ASB5, BPHL, C10orf105, C1QTNF4, CCDC116, CCDC61, CCDC66, CD2AP, CEACAM19, CEBPZOS, CFAP276, CHRNE, CLEC18A, CLN6, CLU, CLUL1, CNKSR1, COL6A2, CR1, CRYBB3, CSAD, CYSTM1, DDX43, DHX33, ECH1, EFCAB13, ENO3, EP300, ERCC6L2, FAM227B, FBLN7, FCER1G, FNBP4, FPR1, FSD1L, FTO, GBP7, GIPR, GNGT2, GNRHR, GOLGA8N, GPC2, GPR137B, GPRC5B, GRN, GUCA1B, HARS2, HID1, HLA-DQA2, HLA-DQB1, HLA-DQB2, HLA-DRB1, HOXD1, HPS5, HSD3B7, IDH3B, IFNE, INCA1, KAT8, KIF15, KLC3, KLHL9, KLRC3, KLRK1, KNOP1, L3MBTL2, LACTB, LAIR2, LHFPL5, LINS1, LRRC25, LRRC37A2, LRRC69, MADD, MARCHF1, MARK3, METAP1D, MRPL4, MS4A4A, MTCH2, MTRF1L, MUC6, MVB12B, N4BP2, NAAA, NDUFAF6, NECTIN2, NEK5, NLRP2, NME4, NME8, NPEPPS, NSUN6, NUDT12, NUP50, NUP88, OCIAD1, OR2L13, PCDHA10, PCDHA4, PCDHA7, PCDHA8, PDE11A, PGLYRP1, PIP4K2A, PLEKHA1, POLR2E, PPP1R37, PPP3CA, PRR13, PRSS36, PSMA4, PVRIG, QPCT, RABEP1, RACK1, RAPSN, RBM44, RGS5, RIC8B, RPL13, RPN1, SAXO2, SEMA4G, SERINC5, SH3YL1, SIRT6, SKA3, SLC14A1, SLC16A9, SLC26A1, SLC2A11, SLC39A13, SLC43A1, SLC5A11, SLC9A8, SLCO4C1, SMARCB1, SMIM19, SNRPD2, SNX31, SP1, SRA1, SRPK1, STAG3, STX6, TARBP2, TASOR, TATDN3, TC2N, THNSL2, TICAM2, TIMM10, TMCO6, TRIB3, TRIM72, TRIP12, TRMT61A, TRPC3, TUBB2A, TUBB6, UBA6, UBE2F, UBE2L3, WBP2NL, WDR55, XKR9, YDJC, YPEL3, YTHDC2, ZMAT2, ZNF227, ZNF232, ZNF283, ZNF296, ZNF426, ZNF646, ZNF680, ZNF681, ZNF714
Column: 41598_2024_71888_MOESM1_ESM.xlsx-Table_6-gene

Genes (190): AACS, ABCB9, ABLIM3, ACE, ADA, AGPAT4, ALKAL2, AP4M1, APOC4, ARHGAP45, ASB14, ASB5, BPHL, C10orf105, C1QTNF4, CCDC116, CCDC61, CCDC66, CD2AP, CEACAM19, CEBPZOS, CFAP276, CHRNE, CLEC18A, CLN6, CLU, CLUL1, CNKSR1, COL6A2, CR1, CRYBB3, CSAD, CYSTM1, DDX43, DHX33, ECH1, EFCAB13, ENO3, EP300, ERCC6L2, FAM227B, FBLN7, FCER1G, FNBP4, FPR1, FSD1L, FTO, GBP7, GIPR, GNGT2, GNRHR, GOLGA8N, GPC2, GPR137B, GPRC5B, GRN, GUCA1B, HARS2, HID1, HLA-DQA2, HLA-DQB1, HLA-DQB2, HLA-DRB1, HOXD1, HPS5, HSD3B7, IDH3B, IFNE, INCA1, KAT8, KIF15, KLC3, KLHL9, KLRC3, KLRK1, KNOP1, L3MBTL2, LACTB, LAIR2, LHFPL5, LINS1, LRRC25, LRRC37A2, LRRC69, MADD, MARK3, METAP1D, MRPL4, MS4A4A, MTCH2, MTRF1L, MUC6, MVB12B, N4BP2, NAAA, NDUFAF6, NECTIN2, NEK5, NLRP2, NME4, NME8, NPEPPS, NSUN6, NUDT12, NUP50, NUP88, OCIAD1, OR2L13, PCDHA10, PCDHA4, PCDHA7, PCDHA8, PDE11A, PGLYRP1, PIP4K2A, PLEKHA1, POLR2E, PPP1R37, PPP3CA, PRR13, PRSS36, PSMA4, PVRIG, QPCT, RABEP1, RACK1, RAPSN, RBM44, RGS5, RIC8B, RPL13, RPN1, SAXO2, SEMA4G, SERINC5, SH3YL1, SIRT6, SKA3, SLC14A1, SLC16A9, SLC26A1, SLC2A11, SLC39A13, SLC43A1, SLC5A11, SLC9A8, SLCO4C1, SMARCB1, SMIM19, SNRPD2, SNX31, SP1, SRA1, SRPK1, STAG3, STX6, TARBP2, TASOR, TATDN3, TC2N, THNSL2, TICAM2, TIMM10, TMCO6, TRIB3, TRIM72, TRIP12, TRMT61A, TRPC3, TUBB2A, TUBB6, UBA6, UBE2F, UBE2L3, WBP2NL, WDR55, XKR9, YDJC, YPEL3, YTHDC2, ZMAT2, ZNF227, ZNF232, ZNF283, ZNF296, ZNF426, ZNF646, ZNF680, ZNF681, ZNF714
Column: 41598_2024_71888_MOESM1_ESM.xlsx-Table_6-gene_name

Paper: PMC11385648 (part 2 of 2)
